Paper: PMC11437310
Source: Rummagene, which extracts columns of genes from supplementary tables. Genes are given as human symbols even where the study used another organism, and not in the table's order.

Column: main.nxml-Table_1-Gene
Genes (5): BGLAP, DMP1, DSPP, GAPDH, SPARC
